Paper: PMC10656285
Gene lists read by software from the paper's tables and supplementary files (Rummagene). Names were converted to human gene symbols, whatever the organism studied; row order is not kept.

Column: 41388_2023_2864_MOESM9_ESM.xlsx-Immunohistochemistry-Supplementary_Table_7_Immunohistochemistry_antibodies
Caption: was performed on paraffin embedded sections as previously described [38] (antibody details: Supplementary Table **7**)  Supplementary Table 7
Genes (5): RUNX2, PCNA, GLI2, SHH, SPP1
